Paper: PMC10905527
Gene lists read by software from the paper's tables and supplementary files (Rummagene). Names were converted to human gene symbols, whatever the organism studied; row order is not kept.

Column: CTM2-14-e1570-s001.docx-0-Gene
Genes (22): HLA-G MMP1 IL36G CXCL1 IL17C CASP14 CXCL8 CXCL6 KRT1 PFKFB4 MMP10 IL33R HK2 SLC6A14 GSDME IL20 CXCL14 VEGFA CA9 MMP13 WNT7A SLC15A1
